Paper: PMC9191626
Gene lists read by software from the paper's tables and supplementary files (Rummagene). Names were converted to human gene symbols, whatever the organism studied; row order is not kept.

Column: fgene-13-865827.nxml--Aging_marker
Caption: to the sensitivity analysis. The top markers and their betweenness values are shown in **Table 9**  Top 10 genes with the highest betweenness in the aging acceleration network based on sensitivity analysisIRAK1VAMP8RPL35RPL18PJA2PARP6JTBSARSHDGFPPP1R12A
Genes (10): MCL1, CRBN, ATP6V0C, CKAP4, MMP11, ENOPH1, PURA, TACC2, HERC6, RDX

Column: fgene-13-865827.nxml--Disease_marker
Genes (8): RBBP5, INPP5E, UBE2G2, POM121, IRF5, MRPL40, ARPC2, CEBPA

Column: fgene-13-865827.nxml--Gene_symbol
Genes (9): PJA2, IRAK1, JTB, HDGF, PPP1R12A, PARP6, RPL35, VAMP8, RPL18
